Paper: PMC7458648
Source: Rummagene, which extracts columns of genes from supplementary tables. Genes are given as human symbols even where the study used another organism, and not in the table's order.

Column: KONI_A_1788252_SM8610.docx-0-Significantly_mutated_genes_in_TNBC_MutsigCV_algorithm
Caption: Supplemental Material  Click here for additional data file
Genes (37): KDM6A, RBM47, DNAJB5, CASP5, CHMP4C, TP53, FBXW7, OSGIN2, PIK3R1, BRCA1, APOB, CD86, SCML1, CSMD3, ATR, KMT2C, NF1, FOXA1, ACTA2, PTEN, GPR141, KAT2A, CBFB, RRAS2, SYNE1, PIK3CA, ZDBF2, PRSS38, COQ10B, MORC1, H3C13, GPR20, TDRD5, IFNGR1, CDH1, RB1, XRN1

Column: KONI_A_1788252_SM8610.docx-1-GENE_ID
Caption: Supplemental Material  Click here for additional data file
Genes (17): CBFB, KDM6A, COL8A2, PTEN, ARHGAP35, BRCA1, TP53, KMT2C, APC, FBXW7, RBM47, IFNGR1, TAP1, KMT2D, PIK3CA, RB1, NF1

Column: KONI_A_1788252_SM8610.docx-1-SYMBOL
Caption: Supplemental Material  Click here for additional data file
Genes (17): PIK3CA, NF1, RB1, CBFB, APC, PTEN, BRCA1, KMT2C, IFNGR1, KMT2D, FOXA1, TP53, KDM6A, TAP1, FBXW7, CD86, RBM47
